Paper: PMC9018864
Gene lists read by software from the paper's tables and supplementary files (Rummagene). Names were converted to human gene symbols, whatever the organism studied; row order is not kept.

Column: 41467_2022_29517_MOESM4_ESM.xlsx-Sup_Data_1-Supplementary_Data_1_Subtype-specific_gene_signatures
Caption: A supervised PCA revealed three distinct clusters associated with each molecular subtype (Supplementary Fig. **1**)  Supplementary Data 1
Genes (701): PRDM8, PLAAT3, CADM1, POLA2, ABCC3, TMC4, NTNG2, CIB1, LRBA, APOL1, HAVCR2, EFNB1, IQSEC1, MAPKAPK3, PIEZO1, XAF1, CEP55, E2F2, SEC24D, FBLN1, RELB, WBP1L, CHAF1A, IGSF9, PRL, BCAM, BSPRY, MCM7, CLBA1, PHF21B, MDFIC, NYAP1, MMP14, DPYSL3, RGL1, PKMYT1, GNL2, DTL, KYNU, EFR3A, BAIAP3, NFKB1, TMEM181, VAMP5, KIF23, VCAM1, DHX58, EPOR, SCARF1, TNFRSF10D, CHD6, PDLIM2, CHST3, ZSWIM5, SLCO5A1, TRIM45, ZMYND15, ELOVL4, PMP22, FCGRT, PDE4A, SLC35C1, CCND1, IFI35, RASGEF1C, GGT5, SMOC2, AKT3, E2F7, HNRNPH3, FGFR3, CDC42EP1, TOP3A, TP73, KIF20A, SF3A3, WRAP53, NDC80, KRT7, HOOK2, CYBRD1, TSHZ3, KDM1A, CRYBG3, TNFRSF10A, CEP85, GPR19, TGFBR2, FRMD3, CTPS1, ASXL3, S100A16, HOXB5, NPTX2, AACS, HNRNPAB, DNAJC6, CTSH, ADAM28, ZYX, TOM1, SRSF12, SLC20A2, MTMR7, MGAT1, KIAA1614, HOXB7, TEAD2, POPDC3, MACROD2, RHBDF2, CRACDL, IFITM3, EIF4A1, UNC93B1, TSPAN33, MSI1, PRUNE2, PPP1R17, PDCD1LG2, CCL2, GRIK1, RILP, INCENP, PLEKHF1, NPM2, ACSL5, PLEKHO2, SLC46A3, FSIP1, ST18, KIF15, MYD88, BST2, ORC6, MRC2, ZFPM2, NCAPH, NEUROG1, ZSCAN31, C1S, SLC17A9, LMO1, XRCC2, SEC11C, RGS10, HEG1, MAP7, ETS2, MIER3, ICAM1, ICA1, TOX2, PLCD3, CD163, UTP11, KIF18B, GLRX, MPEG1, ARHGAP32, GIMAP6, CPD, APIP, CFAP298, NUF2, TOPBP1, SERPINF1, CCDC80, TIE1, FAAH, POPDC1, ADPRH, CNN2, KCNA1, CA8, PDGFRA, CDC14B, REEP5, CRIM1, ATXN1, GIMAP2, TMEM132D, CDCA7, CTSZ, SERPINB6, RALYL, PARP2, MEX3A, IRF5, CPQ, TSHZ2, GINS1, NEDD9, MYBL2, PSD4, CHM, CDKN3, FOXA1, SOX13, EHD4, NAT1, KIF11, NUSAP1, PHF11, IL32, BLVRB, TLR3, ALDH1A3, SMYD3, DTX4, STEAP4, GTPBP8, SHROOM3, CORO2B, RNASEH2A, RBFOX3, PTPN14, RSRC1, CTSB, SCN2A, PDE2A, RAB31, INPPL1, CCDC177, TNFRSF1A, SV2B, SSH3, SERPINB9, MLPH, CHST15, HDGFL2, TRIP6, ZBTB18, OR51F2, CBX2, RNASE1, NEUROD4, ARSB, FAAH2, CDC25C, PCDHA5, PLD1, SPIRE2, STMN1, SLFN5, SCN3A, YAP1, CCDC150, NUDT1, MR1, CCDC74A, ZFP36L1, PAPSS2, PTPRH, B3GNT8, NHLH1, NPAS2, ZFP36L2, CCNJ, MCM10, RGS7, MAPK8IP1, SEMA6A, COLEC12, NELL1, KIF2C, EXO5, IL4R, TMEM106A, FOXO1, EDEM2, CNOT12, SPATA46, RIMBP2, CCNF, ZNF322, VAMP8, THSD7B, OGFOD3, TOP6BL, SLC49A3, RARRES2, SCML2, TRAIP, NTN3, SPC25, HOXB2, ANXA11, CERKL, PCLO, SLC34A3, GLIPR1, PARP3, EPHA2, NEK2, RNF135, NNMT, SH2D4A, G6PC2, CCDC102A, CRTAP, LDLRAP1, GTSE1, HELLS, BMP1, NSUN7, WTIP, MCM8, TMEM273, NHS, IL36R, GRP, CDC7, FOXM1, ZBTB38, CLIC2, USP1, NRP2, C3AR1, REV1, GIMAP5, PLK4, IGFBPL1, GIMAP8, SLC36A4, STARD8, CDH24, SGSM1, FES, GM2A, PPP1R37, CDC25A, PODN, RBBP5, CALHM2, TYMS, WNT11, TSPAN18, HPCA, PDLIM5, TGFB1, NMRK1, HMOX1, SRPX, EHD3, CDON, MITF, TONSL, VSIR, EMILIN1, KIRREL1, REV3L, CIP2A, C1R, SUCLG2, ENG, GFPT2, USH1C, LAP3, ZIC2, ALPK1, ATP8B1, WDR76, PLA2G4A, FSTL4, NEUROD1, CENPO, CASP10, DRAXIN, RRM2, CCL8, RTKN2, IMMP1L, STX6, ADORA3, TCFL5, DEAF1, ZWINT, SCHIP1, TTF2, CDT1, TBC1D8, EFNA4, FOLR2, SLC8B1, ADAP2, AURKB, APOBEC3C, TMEM63A, TMEM178B, GAB2, PROCR, APOL6, STAT6, NHERF1, PARP1, SHISA5, PAQR3, SOCS4, RAB32, ENPP4, IRAK1BP1, HOOK1, CD74, CLSTN2, OR52R1, MMP2, SUPT16H, FSD1, KLF9, BEGAIN, CSF1, PRSS8, CPVL, SYT1, EXTL3, DCX, SCARA3, FAM3B, CIB4, MS4A6A, CTSC, CBLN1, SQOR, GPNMB, DDC, MTCL1, ARPC1B, REST, RPAIN, CXCL16, CAMK4, TCP10L, ENPP5, SYT4, TRIM68, GALM, CDC6, VASN, SPC24, PTPRN2, GPX8, GEMIN2, CSF1R, SAMD4A, ASCL1, UBE2T, JHY, MLKL, RXRA, DLGAP5, DPP4, DTNA, SH3TC1, CBLC, PLTP, PIP5K1B, NECTIN2, KCNH2, HMMR, RGS17, TMEM237, UBE2C, RRAS, FRMD6, FNDC5, SPDL1, SLC37A2, KIF1C, PDPN, ZNF423, KCNJ11, PPIH, SHD, KCNAB3, SMPD3, TRIM38, HUNK, SERGEF, ITGA5, USP20, ESPL1, RIN3, AUNIP, CHRNA3, SMAD6, CLASRP, IFITM1, EXO1, RCOR2, NAB2, NOL4, PSD, CNKSR3, SLC39A6, ST7, PCNA, IFITM2, CMTM3, TICRR, CDCA8, MTX3, PBX1, MS4A8, CAMK1D, TNFRSF10B, CLSPN, HOXB4, SLC38A1, SEMA4B, INKA2, HOXB8, CEBPB, CCL13, TRIM21, RGL3, ABLIM2, TUSC3, SNTB1, WDR17, NUP107, EYA2, CADPS2, IL1R1, ZHX2, CNTN2, TMBIM1, UBA7, C7orf33, CCSAP, PALD1, BLM, HAND1, CHRNB4, CDC45, ERO1B, TMCC2, SLC9A9, SMC4, TAPBP, SAMD15, CLIP3, KCNQ2, OAS2, RAB3IL1, SAMD1, WDHD1, RNF130, CXCL12, SLC22A15, ANK2, SNCAIP, KLHDC4, KCNJ3, OSMR, SIGLEC1, TRIM5, OAS1, PLAAT4, HECTD4, DYNLT2B, LMNB1, LRP10, RCBTB2, ADAMTS9, ZWILCH, CYP1B1, ILDR1, TPX2, TEDC2, KIAA0319, GNG8, RAP2B, DBH, CTSO, SGMS1, AK9, UBA2, KCNH1, VLDLR, LATS2, MS4A12, PRICKLE1, AOC3, CPNE8, IGDCC3, CXXC4, CCDC136, TSEN54, FBXO5, NCAPD2, CHRNA5, CCNE1, RFC4, CARD6, FOXA2, ARL6IP5, CRACD, SSTR2, PCGF6, KSR2, EBF3, S100A10, MAT2B, RND3, IL13RA1, QRFPR, DDX55, MEAK7, P2RY1, MDFI, ASIC1, CENPF, CD93, CD14, TNFRSF1B, SP100, DBN1, WASF1, ADCY7, SPATA13, SLCO2B1, NCAPH2, CD4, MCC, ARID5A, COPZ2, PCLAF, SAAL1, DNAJC9, BRD7, FPR3, NQO2, CCNB1, EDEM1, MICA, LUZP1, ARHGAP31, SCGN, KDM1B, MOB3C, TNFRSF25, RIPK2, ARHGAP11A, PLXNA2, ITGB5, ADAMTS18, TCERG1L, LGALS7B, ANXA4, DNA2, C1QL3, NT5E, E2F1, PPARD, FEZ2, BRIP1, GLCE, CERS4, ABCB1, TMSB15A, CDK1, SCNN1A, OR51A4, MICALL1, SIAE, IGFBP4, HNMT, GSTK1, RNASE6, SCN1B, GIMAP4, SOX1, EMP3, GMPS, STON2, KDELR3, NFKB2, SLC66A3, AXL, SQSTM1, DCN, SLC16A5, MACROH2A2, MTA1, PPIC, SLC22A17, DEUP1, ABCC8, LRFN5, MVP, CEP128, TFEB, DAB2, BCL3, ELOVL7, DACH1, EPHB4, IL6R, DRAM1, TINAGL1

Column: 41467_2022_29517_MOESM9_ESM.xlsx-Fig_1b-Gene_Symbol
Genes (110): CAND2, CARMIL3, PIEZO1, TRIM9, AHNAK, HOXB13, RGS10, TGFBI, ASXL3, EPHA2, RB1, ETV5, ST8SIA3, KCNB2, TRIM33, KIAA0408, ENO2, NKX3-1, FOXP1, YAP1, SEC11C, ASCL1, EZH2, SLC25A37, DNMT1, AURKA, MAPKAPK3, CATSPERB, TFF3, SLC44A4, KIF5C, RGS7, IFITM2, MYCN, PROX1, TACSTD2, DICER1, PAX8, JAKMIP2, EPN3, PRR5-ARHGAP8, LGALS3, GPX2, ARHGAP8, CIITA, EVPL, OPHN1, MMP2, PTGES, SYT4, CELF3, SLC16A5, ABCC3, KLK4, MTCL3, SCN3A, NRSN1, RBBP6, SYN1, ELAVL4, KIF1A, RIPK2, TMSB15B, GNAO1, KLK3, TAGLN3, BEX1, FHIT, UPK2, MYOF, EFNA4, CCN1, GATA2, ITGB4, ARHGDIB, CSDE1, NKX2-1, S100A10, PSCA, CYLD, CHRNB2, MAP10, LMAN1L, EMP1, KCND2, CREBBP, S100A16, CAV1, RTN1, PLAU, CRMP1, BSN, MYH9, IFITM3, NUP93, TGFBR2, TMSB15A, BRINP1, SH3GL2, SPDEF, TLCD3B, TC2N, SVOP, CAV2, MYT1, AR, RUNDC3A, ANXA1, INSM1, HERPUD1

Column: 41467_2022_29517_MOESM9_ESM.xlsx-Fig_S10a-Gene_symbol
Genes (1982): PTMA, GGT5, KCNQ2, PSMC3IP, ARSB, GRIP1, MOB3C, ARHGAP11B, PROSER2, SS18L1, CCL13, SMOC2, NEXMIF, NOVA1, MDFI, CEP89, MIER3, MR1, NEUROD1, TMEM145, SHTN1, NDST4, CDON, KYNU, SSH3, TOX3, UNK, GNAZ, PSIP1, TFPI, CEP85, MFNG, RBFOX3, REST, IL18, KIF20A, UTP11, MNX1, FKBP11, DYNC2I2, TNFRSF10D, BCL9L, RELB, ADGRL1, SESTD1, TNFSF12, FOXM1, ZNF184, RANBP3, PPIH, C2CD3, CAMK4, HOXB2, KIF5A, CENPF, HEPACAM2, EDEM1, SLC34A3, CCN1, TNFRSF25, SERPINB6, MICA, MIPOL1, FSD1, CD59, JOSD2, AOC3, SPC24, IL32, SCN8A, PCLAF, ELAVL4, ENDOD1, CHST15, CEP41, TRIM68, CCNE2, TTLL5, ZC3HAV1, ZNF428, POLD3, RPAIN, WBP1L, CHML, SEMA4B, CELF3, CLASRP, LCA5, SLFN5, CAMK2B, SLC35C1, KCNH2, SAAL1, TNF, BEX3, LRRC32, ZNF232, LACC1, DISP3, LPAR5, PPFIBP1, ZSWIM5, EHD4, MAFB, CENPV, SERPINB9, MAT2B, SCGN, CLSPN, LPP, TRIM9, STX1A, LRP12, RAB2B, TIPIN, SNAI2, PIK3CG, ADPRH, CPD, TCEAL2, LGALS1, CD14, HNRNPM, ZRANB3, PHTF1, PPIC, EFEMP1, CREB3L1, MYL9, GAS2L3, LUM, HS3ST3A1, CAMK1D, XRCC2, RAD51AP1, HMMR, POPDC1, DEPDC1B, MBTD1, SPC25, CYBB, DSCAM, NCAPD3, CEBPB, KLF9, LRRC49, RAPGEF3, THOP1, FOXA2, IQCK, NRXN1, CNTROB, DENND2C, TMEM107, SLC25A29, KCNC1, DLL3, RUNX1, DNAJC9, SSBP3, CPNE8, SORBS3, SLC20A2, GDPD1, GJB2, ELOVL2, UCHL1, KCNH7, SOX17, MAN2B2, KCNH1, ITGB3BP, PLXDC2, SNTB1, TSPAN33, DNMT3B, CCHCR1, TLE2, G6PC2, AJUBA, E2F7, EML5, DDX11, WWC2, CECR2, HCN3, HLA-DPA1, SV2A, RBM4B, BRME1, RND3, FGD2, C2, EFEMP2, SUGP2, IRAK1BP1, TOX2, DEAF1, SHC1, TSC22D4, PRSS23, HAND1, PODN, ZSCAN31, CUL9, P2RX7, IQSEC1, WNK2, BST2, FOXO1, ST18, PSD4, TMPRSS13, TYMP, NMRK1, PNKD, SLC9A9, PAPSS2, ST6GALNAC6, GPX1, MYEF2, GSN, ZNF180, SAFB, AGO1, RPS6KL1, CDCA3, CALHM2, TUBB2B, NVL, MTUS1, S100A10, S100A11, PYGL, ZNF397, CCSAP, DTL, RBBP5, GIMAP2, H2AJ, LDLRAP1, MILR1, FASLG, FOXO6, FAM117B, EXOC5, SLC37A2, IFITM2, INCENP, TMSB15B, CADPS, ATAD5, MOK, ME1, KIAA1586, PTPDC1, IFIT1, CCND1, RBMS3, TMEM117, CRYBA2, NPR3, BARD1, LGALS7B, APOL3, MED6, PROCR, ZFP69B, POU3F2, VAMP8, ABCB7, DHRS3, CA8, STAT6, PJA1, OSCAR, CIB1, REC8, CCDC74B, EFCAB7, WDR17, EFR3B, AURKA, BDH2, NDST1, KIT, SYNC, CD163, ELL2, KCNH8, MICALL1, PNKP, SSX2IP, SPATS2L, CSGALNACT1, SLCO5A1, SCAI, S100A4, NEK2, CHRNA3, BTBD19, NEUROG1, CPT1C, EZH2, DMAC2L, FAM114A1, NNMT, SPIRE2, KIF18A, UGDH, LRRC34, ZHX2, SYNPO, GLIPR1, GALM, PLEKHA4, IMMP1L, JADE2, MS4A6A, CDH24, KCNB2, CYBRD1, ZIC2, C7orf33, HNRNPAB, KNL1, WWTR1, WNT2, MCC, TRPV4, ILF3, ACSS2, SGMS2, HERC6, THAP9, SYT4, SUCLG2, ZMYND15, ERC2, XRCC3, C3AR1, CTDSPL2, GEMIN2, SRPX, GSE1, LRFN5, ALDH1A3, TRIM22, PSTPIP2, FGFRL1, TACSTD2, ZNF713, PGAP1, TSKU, RTKN2, CIB4, ZNF711, HNRNPU, SEMA7A, KATNA1, RTP4, ANKRD6, BCAM, LCORL, SH3GL2, PLEKHF1, TYMS, SNRPF, PLSCR4, SFPQ, ADARB2, ZFP36L2, PTGER4, CLEC3B, ADD2, EMP3, SYT14, SPTB, FAS, SEMA4A, FIGNL1, ASXL3, PODXL2, ENG, GFPT2, MTF2, CIP2A, CMKLR1, IFIT5, EPB41, HDAC2, CCDC74A, DCAF16, KNSTRN, XRCC1, PDE4A, ECT2, MEAK7, SIRPA, GYG1, CX3CL1, RGS19, PRPF39, ZWINT, FNDC5, ARHGAP18, CES1, SLC7A8, CTPS1, TFEC, PML, NCAPD2, LRP1, BCL3, MYL12A, RILP, SLC39A6, RARRES2, MAST1, CCP110, SV2B, ARHGAP32, FMOD, PKMYT1, DOK2, DEK, RALGPS1, ANXA3, TGFB1, PRKCD, TNFSF14, RBL1, CHTF18, CATSPER1, BEST3, C11orf24, MS4A8, NPHP4, MELK, CRY1, TEAD2, CD86, NBEA, GNG8, ACP4, WDR90, FAH, HLA-DOA, FYN, TEKT2, HECTD4, FNBP1L, IL15RA, GAB2, CDC25A, VASN, PFKP, IGFBP6, GATAD2B, ZDBF2, TAGLN3, IL31RA, ZFP90, KLHL23, NUP107, C2CD2, CRACDL, ABCA9, FAN1, CKB, FAXC, KIF3A, TRPV2, DLGAP3, ZNF610, USP1, MEF2C, NSUN7, SQOR, DDX55, MSH2, REV1, SF3A3, CDC14B, DDC, APOL1, CRYBG3, TGM2, BRIP1, NDRG2, ICA1L, ACYP1, OLFML1, MACROD2, GKAP1, CYP1B1, G2E3, ICA1, CCDC170, CTSZ, AKAP8L, GABRB3, SYTL2, POU2F1, LUZP1, ADAMTS3, NCAM1, ST3GAL4, ARHGAP31, PDGFRA, FRMD4B, SOX13, BCLAF1, CCNB1, BHLHE40, RFC3, SSTR2, PLS3, C7, KLHDC4, CAVIN1, IFIT2, DYSF, ZNF620, CHI3L2, PDGFRL, C1QA, SMC2, RTL5, TOP3A, IFI6, CACNA1B, FCGR3A, VEZF1, SELP, MDC1, IQCC, FRK, IGDCC3, UPP1, ALDH2, KLHL5, PUM1, FRMD5, CPED1, INA, CARD10, EMILIN1, ETS2, CEP170, SRRM3, MAP3K8, MYBL2, TMEM63A, CNTN2, TSHZ3, ZNF124, NUP62CL, SP100, HOXB4, ZNF670, CLEC10A, METTL16, ADCY1, SLC2A9, KIF3C, DRC4, ZNF749, TNFSF13B, DPT, CENPI, CASP4, RAB32, TPST2, PCGF6, SH2D4A, CASZ1, NHS, SLC17A9, ST7, TTC6, PHF11, NAT1, ADGRG6, KIF22, TXNDC5, TLR2, CAST, BMP1, UNC5A, CCNB2, COPZ2, C1S, WDR47, MYBL1, CDCA7, STK33, MCM8, FRMD6, CAVIN2, NECTIN2, CHP1, OSGEP, LIG1, BTBD17, MUTYH, ABCC3, FEZ1, CPQ, TMPRSS2, ANGPT1, NCF4, UBR7, TACC1, CLSTN2, ZDHHC7, PRICKLE1, TMEM181, SEMA6D, PLD1, PRELID3A, SYDE1, PRUNE2, NEK7, UBA7, VSIG4, NUDT1, WDR35, ZNF260, SGK1, MDFIC, FSD1L, CEP55, PTGES, GPR19, SMPD1, THEM5, IL1RN, ATP8B1, TICRR, ELMOD3, TPX2, CRACD, GRP, EFNA4, KANK3, ILDR1, SYNE1, CASP7, TMC4, ERGIC1, DONSON, LATS2, TET1, ADORA3, PCLO, EEF1A2, RNASEH2A, VAMP5, SRSF12, YAP1, TLR4, PARP4, GLCE, ZFPM2, TMEM106A, NFKB2, TCERG1L, MAPKAPK3, SIGLEC7, TBC1D24, TSHZ2, SYCE2, DNAJC3, GIMAP7, PIDD1, FOXG1, SDK1, NEIL2, JCHAIN, SPATA46, PRIM1, GNL2, CD4, RERE, BSN, AHNAK, CFAP298, CNOT6, SLC49A3, TTK, HFM1, ST8SIA5, ZMYM3, MAP6, PLXNA2, ACOT9, DLC1, DDX39A, GNAO1, FAM180A, MMP15, ABI3BP, TLR3, TRAIP, KDM1A, TNFRSF10A, RFC4, H2AZ2, HNRNPH3, MGAT1, SPSB1, DUSP5, KIF14, DLG3, IQSEC2, AUTS2, TULP4, SASS6, MPEG1, PIN4, PPM1E, ZYX, SCARF1, SMC3, SGSM1, NELL1, PTGIS, ADCY7, ABCC8, CHRNA5, ADGRD2, KIF23, CERS4, THSD1, KIF18B, CROT, DTNA, CCDC112, RBMX, ZNF326, SLC61A1, FAM3B, UBTD1, SNCAIP, RTN3, RASGEF1C, TMEM63C, PARPBP, BRD8, NUF2, MYCT1, PLA2G4C, NPTX2, SLC39A11, TNFSF10, BRSK2, ISG15, ABCA6, OIP5, FMO4, SLC2A10, TMEM178B, TNS2, FCER1A, CSF1, PRDM8, KIF20B, TMEM132D, CCDC80, PTAFR, CLU, ZNF322, GPRIN1, UNG, CCDC138, DBF4B, FKBP3, B4GALNT4, BCOR, DNMT1, CACNA1A, USP49, IFITM3, IQGAP3, PTTG1, TRIM36, MTRFR, KNTC1, SLC25A20, CCDC77, ALS2CL, ABI3, MNS1, MITF, ZNF483, FANCB, FAM241B, KIF24, HGF, TRIM38, PCNX2, SLC4A8, TIMP1, CYSLTR1, OTUD3, CXCL2, SH3TC1, VSIR, MTA1, LRP10, CD93, CYTH2, SERGEF, RIBC2, RAP2B, RIC8B, OAF, VLDLR, RGL1, RPS6KA5, ANGPTL1, TLCD3B, TMCC2, OR51F2, FUZ, FNDC4, TOP6BL, MNAT1, TBC1D8, RIMKLA, SOX1, LMO1, MTCL1, FOSL2, MSRB3, FAAH, ZNF782, DSG4, RETSAT, GIMAP5, TGFBI, CDKN3, TGFBR2, DYNLT2B, F13A1, SLC1A3, WNK3, NONO, LAMB2, RRAS, LILRB5, PTGDS, COIL, RMI1, LGALS3, EFHC1, HAUS1, EHD2, SP4, TCFL5, DRC8, FUCA1, CORO2B, NCAPH2, DBH, CBLC, WDR76, BLM, EEIG2, CDC7, IFIT3, TG, CENPM, GTPBP8, QSOX1, GSTK1, WTIP, ZNF367, CD84, USP37, HOOK2, RAB39A, POLE2, OSMR, ZNF473, USP33, IFI35, SYN1, TMSB15A, TMEM26, EML6, C17orf75, C1R, PROSER3, RIN3, CD9, KCNK6, CHST3, CCDC30, EDEM2, TMEM64, ATP6V0E1, FMO2, CCN2, PLA1A, RGS17, RNF217, PARP3, IFI44L, NKX2-1, CCDC102A, B4GALT1, CLEC1A, RAB11FIP5, CDK1, CEP128, EPHB4, MAP3K9, CBX2, ESR1, CST3, ARL6IP5, CD33, TMEM237, MAK, RNF168, BRD3, ALOX5AP, HYLS1, CLDN1, DPF1, CHRNB2, GMPS, NINL, NCEH1, NHERF1, PPP2R5E, EFNA1, EHD3, PGBD1, ERCC6L, EXO5, FEZ2, AHCTF1, SCG3, AGTRAP, CENPO, SAMD1, SLC24A5, GAS7, TLR7, DNER, CAV2, TEDC2, BAG3, SCN3A, IFI27, DEPDC1, ZNF607, IKBKE, SLC39A8, GIMAP8, TAPBP, BAZ1B, PTPRE, CELSR2, RNGTT, TPP1, LGALS9, CNKSR2, IL7, ZFP30, KCNMB2, CYP4F22, FPR3, RTN2, ZNF423, OAS2, MKI67, RHOC, KCNE3, GINS2, CCDC177, PROS1, TRIM5, EPHA2, TBC1D2B, DNMT3A, H2AX, COCH, HLA-DPB1, RGS7, TONSL, MAP1B, JHY, DLGAP5, CAMTA1, PRR16, TRPM4, PIK3AP1, TASL, CLGN, NT5E, CMTM3, ZC3H8, DTX3L, TP53BP1, CDCA2, TNFRSF1A, ZNF157, EML3, LY96, KIRREL1, DHPS, DENND2B, RSRC1, ZNF48, NME7, TCEAL3, GRIK1, OR51A4, SAMD4A, CHSY3, ZNF669, STK39, ALPL, IGFBP4, TROAP, ASIC1, ZNF738, CNIH2, GRTP1, MT1M, SETBP1, KHDC4, CFAP144, MGAT5B, ZNF250, TMPO, ANK2, ADAMTS9, RARG, ESPL1, SUN1, CDC25C, FIRRM, ACTL6B, ANPEP, RBM12B, MS4A4A, SELENOM, ASPM, ROBO4, POPDC3, CBX5, ITGB4, SMARCC2, ZSCAN9, DBN1, RGL3, OSBPL5, HEG1, CCR2, MATCAP2, ADAMTSL3, NUCKS1, SLC15A3, RCBTB2, ADAM22, SULT4A1, PLEKHG5, KCNAB3, PLCD3, MSI1, FGL2, CXCL12, TIAM1, CHAF1A, PCTP, SAP30, NHLH1, PSMB9, APLP1, FLVCR1, HIC1, RDM1, SNAP25, P2RY6, NEDD9, HLA-DQB1, RELN, GPC2, HFE, WWOX, PNN, DPYSL5, DEUP1, SLC25A43, RAB3IP, KIF1C, ARHGAP11A, KSR2, IRF5, CPSF6, TRIM21, BLVRB, MSI2, RFC5, IL18R1, SEMA6A, PHF21B, BSPRY, FBLN5, CHD7, PIK3R3, IL36R, CENPH, MICAL1, POLE, ADAM28, PTPRH, SQSTM1, QSOX2, TUT4, SECTM1, CDT1, MORN1, LRRC25, POLE4, CEMIP2, UBA2, PLAAT4, RXRA, USH1C, GIMAP1, DGKB, YPEL1, NEDD1, LTBR, PLBD1, SEC11C, KIAA1217, PRL, GLRX, HJURP, HLA-DOB, NETO2, PAXBP1, MCM10, KLC2, HSPB8, FBLN1, NFKB1, SH3BP1, DAB2, ORC6, OSTF1, STXBP4, CEP78, REV3L, GSDMC, KALRN, BCL7A, ARAP2, NOTCH2, PLA2G15, FOXJ3, GIMAP6, TCEAL5, LIMS2, MRC2, PLEKHO2, FAM111B, PLK4, TRIM6, WNT11, RHBDL3, SPIN4, GPRC5A, MLKL, CTSO, ZIC5, KRI1, SMARCA4, FGD5, SMAD3, MAP7, HDX, FMN2, PIP5K1B, CDKAL1, PPP1R17, NUSAP1, HSF2, EDN1, ELOVL4, DOC2A, TARDBP, E2F1, KIAA0930, RASSF9, RHOD, CCDC34, RHBDF2, CDK5RAP2, FOXA1, CXXC4, ABCA8, SLCO2B1, INPPL1, RHOG, TSEN54, GTF3C5, KCNG3, SPON2, JDP2, MSH6, IL6R, KIF5C, CENPU, BEND5, CFI, NUGGC, MARCO, TP73, GSTM5, THBD, PDE7B, RIC3, ACSL5, SH3RF2, HOOK1, MCM7, BUB1, ATP8B4, GBP3, IL33, ITM2B, CDC6, SMIM17, HACE1, STEAP1, GINS1, LIN9, AK9, GASK1B, HEPH, ARHGEF15, USP20, ZNF660, NASP, EMSY, BRCA1, PDCD1LG2, ZMAT4, E2F2, PCSK2, ZZZ3, ASTN2, CEP76, CENPA, ATP1A3, GPR65, ATCAY, ALMS1, GPX3, OLFML3, PDE2A, PDZD4, HPGDS, PPARD, POMT2, UEVLD, SOCS7, SOCS4, IFT81, L1CAM, VMO1, NEUROD4, CPVL, SCHIP1, DDX46, CDK19, NDC80, CD81, AGO3, PACSIN3, ITPR1, RSF1, MAP2, DHX58, CRTC1, S100A16, HELLS, KIAA0513, RAB3C, STARD13, ZGRF1, TIE1, APOBEC4, PARP1, IFITM1, KDELR3, PEAR1, TOX, STX6, HAVCR2, SLIT3, ZDHHC3, PLA2R1, CHEK1, CLEC11A, RLIM, SEH1L, MCM3, POGZ, CLBA1, KRT7, BUD13, NOL4, SCNN1A, ACVRL1, HOXB8, LUC7L3, STIL, MMP2, STRBP, EOGT, OAS1, TMEM37, CHRNB4, NPM2, KIFC1, NFASC, ELAVL3, ATP8A2, SAT1, ILKAP, OR52R1, CNN2, MVP, GDI1, RFX3, DPP4, ABLIM2, ADAMTS10, CASP10, LST1, MPHOSPH9, DAAM2, PPM1M, TAF4, CTBS, SLC46A3, PIEZO1, OGFOD3, ZNF664, NPR1, NSD2, TENT4A, CCNE1, SLC38A1, UPF3B, SRPK3, SMS, ELF1, ELK3, LSM14B, HES6, DRC10, CCDC14, GIMAP4, SUGCT, PCDHA5, TLCD2, PDCD6IP, AUNIP, ZNF559, ARHGAP1, A2M, ABHD6, TNS3, IGSF9, RIMBP2, BAIAP3, CTSB, PHOSPHO2, IGF1, PRTFDC1, MAD2L2, PAXIP1, HLA-DRA, NCAPH, MYT1, FAM161A, ZKSCAN2, ECM1, BRD7, TRIM45, CDKL2, CEP250, INSM1, RNF135, NQO2, ZNF185, GPATCH8, TOP2A, NYAP2, NCAPG2, STEAP2, APOBEC3C, PLCD1, TTC7A, INTS7, HAUS8, ASPA, KCNA1, DCN, ADAP2, LNPK, YLPM1, TAF5, ARHGAP33, TIMELESS, EYA2, FBLN2, CCNB1IP1, STAB1, KCNH5, CBFA2T2, CDK6, B4GALT6, ITGB5, SPATA13, KDM1B, ZNF3, KIF1A, FSTL4, TPRG1, CENPK, RAB3IL1, MYOF, SLF1, CCR5, IFIH1, RIPPLY2, RAB31, ATL1, IL1R1, LAS1L, KCNJ3, UBE2S, DRAXIN, CFD, TOM1, KLF8, DHX40, RAD51C, FGF7, LASP1, CHAF1B, WIPI1, VEGFC, MTMR7, ZFP36L1, PLEKHG4B, CCL2, B2M, HLA-DMB, CLIC2, RRM2, UNC93B1, TNXB, FRMD3, RRAGD, SCARA3, CYB5R2, SEC24D, ACSS1, TADA2A, KHDRBS1, ZMIZ2, PASK, PCNT, UNC5C, ZBTB18, SRRM4, UNC13A, HAPLN3, ATXN1, CRMP1, PARP2, CSF1R, ABCB1, SIAE, CAVIN4, GTSE1, ODF2, SAMD15, MPZL2, SASH1, ZNF519, LDB2, ZFHX2, CADPS2, SOD3, HYI, HCN4, ANXA1, MMRN1, CARMIL3, TNS1, BICDL1, CREB3L2, SMAD6, AKAP5, SALL2, GBP4, REEP5, SAXO5, CENPW, CLIP3, CCN4, NIPAL2, F2RL1, MYD88, FBXO43, CNOT12, CEP162, ACVR2A, SH3D19, PHF6, PLA2G4A, THSD7B, RILPL2, MEX3A, SBK1, KIF2C, SLC10A3, SHD, XAF1, JAKMIP2, EXO1, EIF4A1, MYL6B, DRAM1, PLTP, TSPAN18, HMOX1, SPAG5, MRC1, SF3A2, LAP3, P2RY1, DUSP6, KIF15, SERPING1, CTSH, TCF7L2, FUBP1, IL27RA, RFC2, CAMSAP1, ZC2HC1C, HOXB5, RO60, TMBIM1, GNG4, SCN2A, CNKSR3, CD82, ZNF891, ELAPOR2, RAD54L, EFNB1, CELSR3, SYT1, CH25H, DNAJC6, VGLL4, GNAI2, ARPC1B, RBPMS, AQP3, ATAT1, PALMD, C21orf58, LMNB1, SPDL1, CDA, GIGYF1, ASCL1, PHYHIPL, TMOD2, IL4R, MYADM, RIMS2, NTN3, FCER1G, PRC1, CCDC150, PALD1, APOL6, SLC22A3, EMCN, LRBA, HMGN1, DHX9, SMG9, PBX1, VCAM1, HMGN2, SHISA5, MXRA8, WDR62, RPS6KA6, KIF11, TNFRSF10B, RNPS1, QRFPR, GPX8, ERBB2, SLC66A3, HOXB7, TRNAU1AP, ZWILCH, PLEKHN1, ICAM1, MTX3, TFEB, MAF, YEATS4, PCNA, DTX4, KMT5C, MOCOS, STXBP1, HDGFL3, SHROOM3, TUSC3, ORC1, AURKB, DSCAML1, KNOP1, SLC8B1, CCDC136, DPYSL3, BEGAIN, PHACTR2, TSPO, RACGAP1, ANXA11, MSR1, RIPK2, CCNJ, PLIN3, SLC40A1, ACSF2, RAB27B, RBM41, FAF1, RBM15, TXNDC16, ARID5A, RNASE1, STMN1, PEX5L, POLA1, FOLR2, CERKL, SMPD3, IL2RB, ADGRD1, PMP22, NCAPG, ENPP4, CCL23, DNA2, RNF130, SGO2, CRTAP, PCYT1B, LRRC15, CEP95, ZNF146, FCGR2B, AGBL4, MAPK8, C1QL3, SGMS1, ELOVL7, TOPBP1, WDR81, MAPK8IP1, EPOR, PBK, UNC79, SLC25A14, UBE2T, TRIM37, SVBP, TSLIG3B, CEP97, BRSK1, FAAH2, ZNF227, TMEM273, DPY19L2, STON2, TMEM214, PHIP, MAPT, TTLL7, IER3, CKAP2L, CD1C, TRANK1, PAQR3, CYP39A1, CDKN2C, EFR3A, EXD2, CDC42EP1, APIP, SLC16A5, PCDHA8, SLC25A30, GPR137C, RGS10, LYN, C1QTNF1, CCDC40, RNF144B, MCM6, PELI2, ITGAM, SLC12A8, MMRN2, ZNF544, EBF3, IQGAP2, DOT1L, TMEM45A, TDP1, KIF4A, CHM, CXCL16, CEP295, FLVCR2, AGPAT4, WDHD1, CELF4, CFAP20DC, PRSS8, PRCP, TRIP6, AXL, TBC1D2, ZSCAN16, TBXAS1, PDLIM2, DNAJC18, IPO9, HLA-DQA1, STEAP4, NTNG2, HIRIP3, RUNDC3A, POLA2, MARK1, MS4A7, LY86, SERPINF1, ZFP62, TUBA1A, LMNB2, COL27A1, CCDC68, FANCI, SAMD9L, FSIP1, EMP1, PAK3, FBXO5, FANCA, AHI1, MMS22L, IL23R, SMYD3, NRP2, PDLIM5, NPAS2, ZNF334, WASF1, CEP57L1, UBE2C, AP3B2, DDX25, GPNMB, STARD9, ANXA4, NRROS, VDR, CHD6, SLC36A4, MAP7D3, CD74, SUGP1, SMC4, ASRGL1, PCDH12, SIGLEC1, PGBD5, PARP14, HRH1, PHF10, CCDC69, BST1, CCNF, TFE3, HLA-DMA, FGFR3, EXTL3, CYP2S1, CRIM1, PDGFC, EPB41L2, CTSC, TCTN2, PDPN, HDGFL2, DZANK1, FES, AACS, RHEBL1, SUPT16H, PCOLCE, PCSK5, PLEKHH1, NOS3, EPHB6, NRCAM, IGFBPL1, BEX1, ISL1, SCN1B, FANCG, DACH1, TNFRSF1B, COPG2, PPFIBP2, MACROH2A2, MLPH, LRRK1, B3GNT8, GM2A, ZNF112, SESN2, HPCA, CDC45, CDCA8, PTPRN2, CFH, GDAP1, RNF182, FCGRT, KIAA0319, TCP10L, PIF1, MS4A12, FOXN4, ENO2, PSD, LY6E, ALPK1, TBXA2R, CKAP5, STARD8, GSDMD, NYAP1, RNF214, IRAK2, COLEC12, PLAAT3, PTPN14, MKNK1, RASGRP3, KIAA1614, DCX, RAB9B, MIS18BP1, AGRN, CARD6, STXBP5L, HLA-DRB1, WRAP53, AHR, HUNK, ZBTB38, RSPO3, LACTB, SMC1A, ADAMTS18, TINAGL1, BEX2, CADM1, MRGPRF, ZNF793, STAC3, ITGA5, RNFT2, TTF2, CKAP2, SPNS2, CDK5R1, RARA, SLC22A17, INKA2, ARHGAP6, DDR2, RALYL, UNC80, ALPK2, ZFHX3, GAS2L1, LIMD1, PIK3R6, ZNF74, AIF1, RHOQ, PTBP2, LAMB3, PPP1R37, THOC1, TRAM2, OASL, AKT3, CBLN1, SLC22A15, FAM184A, VRK1, ANKRD29, MEX3B, MMP14, RNASE6, ENPP5, SNX9, BUB1B, CENPE, KCNJ11, LGALS2, L2HGDH, DOK1, EFCAB14, HNMT, C1orf35, IL13RA1, CIT, ANTXR2, TBC1D30, RCOR2, NAB2, CCL8, HNRNPR, CX3CR1, ZNF77, ACBD7, SEZ6, KIAA1549L, ERO1B, COL14A1, SLC68A1, ABCA4, SCML2, ATAD2, LUC7L, SDC1, BMP4, H6PD, CAV1, HMGB2

Column: 41467_2022_29517_MOESM9_ESM.xlsx-Fig_S10b-Gene_Symbol
Genes (703): EHD4, SP100, SUCLG2, SRPX, REV1, SLC37A2, CEP85, IGFBPL1, APOBEC3C, RGL1, PARP3, SYT4, FNDC5, CCDC136, FPR3, STMN1, INCENP, SCARA3, SHISA5, RAB31, SH2D4A, CDON, MMP14, NHLH1, PRL, CRTAP, CRIM1, FSTL4, RGL3, CXCL16, HPCA, ALDH1A3, ESPL1, VLDLR, RCOR2, EFNA4, PPP1R17, FGFR3, TYMS, MIER3, MCM8, SAMD15, RGS17, IFI35, DAB2, IGDCC3, SF3A3, HEG1, MAP7, CHRNB4, DTNA, PDE4A, PLTP, BLM, FEZ2, JHY, ZWINT, ZFP36L1, PARP2, SLC34A3, UNC93B1, KLHDC4, MTX3, TOP6BL, HAND1, FOXA2, ATXN1, CMTM3, KIAA0319, CTSZ, PSD4, KIF23, PLD1, CPVL, CSF1R, CIP2A, TEAD2, CBLC, FOXM1, APOL6, EPOR, ARPC1B, TGFBR2, CLIP3, HOXB4, CERS4, CRACD, TICRR, PLXNA2, SMYD3, KIF18B, TNFRSF10B, TNFRSF1B, NTN3, CD74, CSF1, MS4A6A, CHRNA5, CALHM2, NELL1, SCARF1, RIPK2, RND3, DCX, SEMA4B, UBE2T, NFKB1, C3AR1, GSTK1, SLC20A2, STON2, LGALS7B, HDGFL2, STX6, OR52R1, HNRNPAB, IFITM1, CLIC2, TNFRSF10A, EMILIN1, CNKSR3, PKMYT1, PTPN14, GIMAP8, CFAP298, SERPINB9, DBN1, CCDC150, RSRC1, HLA-DRB1, THSD7B, SPC25, CASP10, ASIC1, RGS7, GIMAP4, CENPO, TNFRSF1A, SOCS4, SYT1, MTMR7, PAPSS2, BAIAP3, ENG, ANK2, XRCC2, ZNF423, GIMAP6, RILP, BRIP1, AK9, PRDM8, GEMIN2, CPQ, RAB3IL1, SSH3, ELOVL7, ITGB5, TMEM63A, B3GNT8, NYAP1, IGSF9, FAAH2, CCL13, CBX2, KCNQ2, ENPP5, ST7, SPATA46, PPARD, CEP55, ZSCAN31, OAS1, MCM10, RELB, SERGEF, CCDC177, TMEM106A, MOB3C, PSD, TMC4, CDKN3, CPNE8, GNL2, SQOR, MACROD2, PALD1, NEUROD4, RAB32, BSPRY, RNASE1, PMP22, STAT6, FES, HOOK2, CNTN2, HLA-DMB, PARP1, RARRES2, ENPP4, TPX2, TAPBP, HOXB7, CLASRP, DCN, NMRK1, ATP8B1, ARL6IP5, HECTD4, IL13RA1, MTCL1, GAB2, ABCB1, IGFBP4, TMEM181, GPR19, TFEB, ICA1, NPTX2, RBFOX3, KCNJ3, PDPN, PDLIM5, MEAK7, IL4R, CRYBG3, SOX1, ZBTB38, BMP1, KDELR3, TCERG1L, RXRA, ADAP2, WDR76, TRIP6, CD4, TTF2, RNF130, ARHGAP11A, TNFRSF10D, CHD6, TRIM45, BCAM, RRAS, WDHD1, CCNB1, SMOC2, HNMT, BEGAIN, LRP10, C1S, HOXB2, DEUP1, KRT7, RTKN2, PTPRH, NCAPD2, ZYX, AOC3, CHRNA3, SCN3A, TGFB1, PCNA, E2F2, GLCE, SEC24D, SCN1B, GTSE1, GRP, ABCC3, PIP5K1B, NEUROG1, IRAK1BP1, NNMT, CORO2B, PHF21B, SV2B, ZFPM2, AKT3, FSD1, ZSWIM5, VSIR, CBLN1, MDFIC, IMMP1L, FCGRT, KDM1A, CEP128, LUZP1, HOXB5, DRAM1, MPEG1, CXXC4, MAPK8IP1, SCNN1A, DTX4, NECTIN2, CCNE1, ZWILCH, QRFPR, LMO1, SMC4, GNG8, CTSC, SCN2A, CDC14B, HLA-DRA, ABLIM2, WBP1L, KDM1B, DDC, WTIP, KCNH1, ADPRH, CENPF, CNOT12, PCLAF, KLF9, RBBP5, UTP11, C1R, TRIM38, CAMK1D, MS4A12, REV3L, CXCL12, ETS2, SLC46A3, SLC9A9, SLC49A3, POPDC1, TMSB15A, NAB2, NEDD9, SMAD6, REST, ASXL3, MYBL2, TCFL5, SLC35C1, FSIP1, EXTL3, VCAM1, DBH, RNASE6, KIF15, PLK4, GIMAP5, ANXA4, SQSTM1, EPHB4, EHD3, APOL1, ZIC2, PPP1R37, ZNF322, PRSS8, AXL, HMMR, ORC6, SLC22A17, TOM1, CLSPN, SCGN, TRAIP, AURKB, XAF1, NHERF1, CDC42EP1, NAT1, CHAF1A, SNCAIP, TMCC2, UBA2, LATS2, CCSAP, TRIM68, CLBA1, TRIM5, EFR3A, MS4A8, SLC8B1, SH3TC1, GFPT2, MGAT1, CCDC80, PODN, CARD6, CYBRD1, DLGAP5, CA8, PDCD1LG2, NCAPH2, SPC24, KYNU, SAMD1, CD163, CCND1, SRSF12, IL32, TRIM21, CTSH, PDLIM2, MVP, SPIRE2, MCC, SAAL1, GMPS, CCL2, KCNAB3, DPP4, FOXA1, ZMYND15, S100A10, PPIC, ILDR1, CHM, TMEM273, SLC38A1, INPPL1, SIAE, VAMP5, OGFOD3, TSHZ2, TOPBP1, TIE1, TSEN54, SOX13, EPHA2, ARSB, PHF11, TSPAN18, EIF4A1, NPM2, MMP2, ADORA3, USH1C, FAM3B, GINS1, TMBIM1, GALM, GPX8, AUNIP, FRMD6, SUPT16H, HMOX1, CCDC102A, C1QL3, CCNJ, FBLN1, PTPRN2, KCNH2, RHBDF2, ZBTB18, IFITM2, OR51A4, SERPINB6, NSUN7, IL6R, KSR2, GPNMB, RGS10, EXO1, VASN, SHROOM3, MSI1, OSMR, CTPS1, MLPH, SEC11C, NCAPH, NRP2, SPDL1, HELLS, SCML2, CDC25C, BRD7, TSPAN33, ARHGAP32, WRAP53, IL1R1, PDGFRA, MYD88, ZFP36L2, CADM1, ELOVL4, KIAA1614, CCDC74A, EDEM1, NEUROD1, FRMD3, CDH24, SLC66A3, EYA2, PDE2A, TMEM132D, CDCA7, E2F1, NHS, PPIH, PCDHA5, LRFN5, NTNG2, LAP3, NUF2, EDEM2, CIB1, NDC80, USP1, CDCA8, VAMP8, SNTB1, S100A16, SEMA6A, RCBTB2, CTSO, APIP, TP73, FBXO5, HOOK1, MR1, DNAJC9, CADPS2, CD93, NQO2, SGSM1, TOX2, G6PC2, ERO1B, RIMBP2, ARID5A, PRICKLE1, PLEKHF1, HUNK, SLC39A6, E2F7, EXO5, GGT5, SLCO2B1, CTSB, PIEZO1, COPZ2, ADAMTS18, KCNA1, ALPK1, DNA2, CDT1, PLAAT4, MICALL1, TMEM237, SAMD4A, IFITM3, KIF11, GLIPR1, IL36R, ACSL5, KIRREL1, TEDC2, AACS, MACROH2A2, CEBPB, TSHZ3, NEK2, TUSC3, DPYSL3, YAP1, RRM2, CD14, CLSTN2, CPD, C7orf33, SLC16A5, MCM7, NUDT1, REEP5, DACH1, CHST15, ICAM1, EBF3, SLCO5A1, ASCL1, MITF, EMP3, TINAGL1, SPATA13, MRC2, BST2, RAP2B, DDX55, HNRNPH3, UBE2C, MAT2B, DEAF1, GTPBP8, WASF1, SMPD3, RPAIN, TOP3A, P2RY1, PCGF6, NT5E, INKA2, HOXB8, SLC17A9, LMNB1, CAMK4, ZHX2, DRAXIN, TLR3, NUSAP1, GM2A, CERKL, MTA1, CDC6, CDC7, EFNB1, MLKL, RNF135, TONSL, HLA-DPB1, FOXO1, CCNF, MAPKAPK3, CDK1, POLA2, PLCD3, DNAJC6, HLA-DPA1, FAAH, PLA2G4A, PRUNE2, SLC22A15, BLVRB, ABCC8, RNASEH2A, ARHGAP31, NPAS2, NFKB2, TBC1D8, IQSEC1, DYNLT2B, SSTR2, SLFN5, CCL8, PROCR, TNFRSF25, CHST3, RALYL, KCNJ11, SERPINF1, USP20, STEAP4, ADAM28, IRF5, PLAAT3, LDLRAP1, NUP107, FOLR2, CYP1B1, PLEKHO2, UBA7, SHD, PAQR3, RIN3, RFC4, OAS2, COLEC12, LRBA, WNT11, WDR17, ADCY7, SGMS1, MEX3A, PBX1, TCP10L, SLC36A4, ANXA11, HLA-DMA, GIMAP2, MDFI, KIF20A, CNN2, KIF1C, SCHIP1, ADAMTS9, PCLO, NOL4, HAVCR2, ST18, CIB4, DHX58, KIF2C, GLRX, POPDC3, CRACDL, TMEM178B, CDC25A, MICA, OR51F2, CDC45, GRIK1, RASGEF1C, DTL

Column: 41467_2022_29517_MOESM9_ESM.xlsx-Fig_S11a-Gene_symbol
Genes (16): HES6, HES1, MAML3, SOX9, HES2, DLK1, NOTCH2, DLL4, LNX1, FBXW7, DLL1, MFNG, MYC, LFNG, JAG2, JAG1
